Paper: PMC3859650
Gene lists read by software from the paper's tables and supplementary files (Rummagene). Names were converted to human gene symbols, whatever the organism studied; row order is not kept.

Column: pone.0083283.s006.doc-0-Gene_name
Caption: number of matching peptides, and probabilistic score sorted by the software, as detailed in **Table S1**  SF-modified protein spots identified by MS. (DOC)  Click here for additional data file
Genes (39): TPM2, CALR, HSPB1, HINT1, LGALS1, NME1, PHB1, PEBP1, VIM, EIF1B, HSPD1, ENO2, SOD1, CFL1, HSPA8, PSMC5, GLO1, PSMC6, PDLIM1, PDIA3, ECHS1, PRDX6, ALDOA, MIF, TAGLN, S100A6, PGAM1, GAPDH, RRBP1, ETFA, CNBP, CALU, RCN1, TPM4, EEF1B2, PARK7, S100A10, S100A11, TPT1

Column: pone.0083283.s009.doc-0-Network
Caption: of 13/24 SP1 targets were unknown. Other top-scoring transcriptional regulators were c-Myc and p53 (**Table S4**)  Statistics of MetaCore network analysis of proteomic data and significant functional protein subnetworks using “transcription regulation” algorithm. (DOC)  Click here for additional data file
Genes (17): EGR1, YY1, SRF, TBP, MYC, TFAP4, HSF1, E2F1, HIF1A, SMAD3, USF1, STAT1, VDR, ETS1, JUN, SP1, CREB1

Column: pone.0083283.s007.doc-0-Protein_name
Caption: Figure S2. Identified proteins were categorized according to ontological categories (http://amigo.geneontology.org; Figure 2C,D,E and **Table S2**)  GO categories of SF responsive proteins identified by MS. (DOC)  Click here for additional data file
Genes (21): GAPDH, ENO2, EIF1B, PSMC5, HSPD1, PDIA3, ECHS1, ETFA, MIF, PEBP1, HINT1, PRDX6, PSMC6, PGAM1, ALDOA, HSPA8, SOD1, CNBP, PARK7, TPT1, NME1
